Source: Rummagene, which extracts columns of genes from supplementary tables. Genes are given as human symbols even where the study used another organism, and not in the table's order.

Genes (269): A2M ACTR2 ADA ADAM10 ADAM12 ADAM15 ADAM17 ADAM9 ADM AFDN AGRN ANGPT1 ANOS1 ANXA1 APOE APP ARF1 ARPC5 AZGP1 B2M BGN BMP4 BMP7 BST1 BST2 C3 C5 CALM1 CALM2 CALM3 CALR CCL2 CCL21 CCL3 CCL4 CCL5 CCL8 CCN1 CCN2 CD14 CD34 CD36 CD47 CD55 CD58 CD59 CD99 CFH CLCF1 CLEC2B COL14A1 COL16A1 COL18A1 COL1A1 COL1A2 COL3A1 COL4A1 COL4A2 COL5A1 COL5A2 COL5A3 COL6A1 COL6A2 COL6A3 COL7A1 COL9A3 CP CSF1 CTHRC1 CXCL1 CXCL12 CXCL13 CXCL16 CXCL2 CXCL6 CXCL8 DLK1 DLL1 DUSP18 EDA EFEMP2 EFNA1 EFNA5 EFNB1 EFNB2 EFNB3 F10 F13A1 F8 FABP5 FADD FARP2 FAT4 FBLN1 FBN1 FGF1 FGF10 FGF12 FGF14 FGF2 FGF7 FN1 FST FYN GAS6 GDF10 GDF11 GDNF GNAI2 GNAS GNB3 GPC3 GPC6 GPI GSTP1 HAS2 HEBP1 HGF HLA-A HLA-B HLA-C HLA-E HLA-F HMGB1 HRAS HSP90AA1 HSP90B1 HSPA1A HSPA8 HSPG2 ICAM3 ICAM4 IGF1 IGF2 IL10 IL15 IL16 IL34 IL6 INHBA INHBB IRAK4 ITGB3BP JAG1 JAM3 KITLG KLK3 LAMA1 LAMA2 LAMA4 LAMA5 LAMB1 LAMB2 LAMC1 LAMC3 LEFTY2 LGALS1 LGALS3BP LGALS9 LIF LIN7C LPL LRPAP1 LTA LTBP1 LTBP3 LUM MATN1 MDK MELTF MFAP2 MFAP5 MFGE8 MICA MMP2 MTMR4 MYOC NAMPT NCAM1 NGF NID1 NLGN2 NUCB2 NXPH3 P4HB PAPLN PDAP1 PDCD1LG2 PDGFA PDGFC PDGFD PENK PGF PKM PLAT PLAU PLTP PROS1 PRSS23 PSAP PSEN1 PTDSS1 PTGS2 PTHLH PTMA PTN QDPR RARRES2 RELN RGMA RGMB RPS19 RPS27A RSPO3 RTN4 SEMA3A SEMA3B SEMA3C SEMA3D SEMA3G SEMA4A SEMA4C SEMA4D SEMA4F SEMA4G SEMA6A SEMA6D SERPINE1 SERPINE2 SERPING1 SFRP1 SLIT2 SLPI SORBS1 SPON2 SPTAN1 SPTBN2 TFPI TGFB1 TGFB2 TGFB3 TGS1 THBS1 THBS2 TIMP1 TIMP2 TIMP3 TLN1 TNC TNFSF10 TNFSF12 TP53 UBA52 UBB UBC VASP VCAM1 VCAN VCL VEGFA VEGFB VEGFC VIM VWF WNT2 WNT3 WNT5A WNT7B ZP3
Column: Table_2.XLSX-myCAF-Myeloid-myCAF_ligand_myeloid_receptor
Caption: full ranking lists of TNBC analysis using LR hunting and SingleCellSignalR were listed in **Supplementary Tables 2**  Click here for additional data file

Genes (224): ABCA1 ACKR1 ACKR2 ACKR4 ACVR1 ACVR1B ACVR1C ACVR2A ADAM17 ADCY7 ADCY9 ADGRE2 ADGRE5 ADORA1 ADRA2A ADRA2B ADRB2 ALOX5 AMFR APLP2 AQP1 ASGR1 ASGR2 AXL BAMBI BCAM BEX3 BMPR2 C3AR1 C5AR1 C5AR2 CALCR CANX CATSPER1 CAV1 CCR1 CCR2 CCR5 CCR7 CCRL2 CD151 CD19 CD1A CD1B CD2 CD247 CD36 CD3G CD4 CD44 CD46 CD47 CD63 CD69 CD72 CD74 CD79A CD81 CD93 CMKLR1 CR1 CSF1R CXCR2 CXCR3 CXCR4 DCHS1 DDR2 DPP4 DYSF EDA2R ENG EPHB2 EPHB4 EPHB6 EPOR ERAP1 ERBB2 EZR F11R F3 FAS FGFR1 FPR1 FPR2 FPR3 FZD1 FZD2 FZD5 GFRA1 GPC4 GPR162 GPR84 GRIN2D HAVCR2 HFE HLA-F HMMR IFITM1 IGF1R IGF2R IL10RA IL10RB IL17RC IL2RA IL2RG IL6R IL6ST INSR ITGA11 ITGA4 ITGA5 ITGA6 ITGA7 ITGA8 ITGA9 ITGAL ITGAM ITGAV ITGAX ITGB1 ITGB2 ITGB5 ITGB7 JMJD6 KCNJ15 KCNN4 KCNQ1 KIDINS220 KLRC1 KLRF1 KLRK1 LDLR LILRA4 LILRB1 LILRB2 LPAR3 LRP1 LTBR LY96 MAGED1 MERTK MRC2 MSN MYLK NCSTN NECTIN2 NEO1 NGFR NOTCH1 NOTCH2 NOTCH4 NRP1 NRP2 NRXN2 OGFR OPRM1 P2RY12 PDCD2 PDE1B PDGFRA PDGFRB PECAM1 PILRA PLAUR PLD2 PLXNA1 PLXNA2 PLXNB2 PLXND1 PTGIR PTPRA PTPRC PTPRS RIPK1 ROBO1 ROBO3 ROBO4 ROR2 RPSA RXRA S1PR1 S1PR3 S1PR4 SCARB1 SCARF1 SDC2 SDC3 SDC4 SELL SIRPA SIRPG SLC40A1 SMAD3 SORL1 SORT1 SPN ST14 TFRC TGFBR1 TGFBR2 TGFBR3 THBD TLR1 TLR2 TLR4 TLR6 TLR7 TMEM222 TNFRSF10A TNFRSF10B TNFRSF10C TNFRSF10D TNFRSF11B TNFRSF12A TNFRSF14 TNFRSF1A TNFRSF1B TNFRSF21 TNFRSF25 TRAF2 TREM2 TYROBP UNC5B VIPR1
Column: Table_2.XLSX-myCAF-Myeloid-Unnamed_1
Caption: full ranking lists of TNBC analysis using LR hunting and SingleCellSignalR were listed in **Supplementary Tables 2**  Click here for additional data file

Genes (369): A2M ACTR2 ADA ADAM10 ADAM12 ADAM15 ADAM17 ADAM23 ADAM9 ADM ADM2 AFDN AGRN AGT ALOX5AP ANGPT1 ANGPT2 ANGPTL2 ANGPTL4 ANOS1 ANXA1 APOD APOE APP AREG ARF1 ARPC5 ASIP AZGP1 B2M BDNF BGN BMP4 BMP7 BMP8A BMP8B BSG BST1 BST2 C1QB C3 C4A C4B CALM1 CALM2 CALM3 CALR CCL11 CCL13 CCL19 CCL2 CCL26 CCL28 CCL3 CCL4 CCL5 CCL8 CCN1 CCN2 CD14 CD200 CD34 CD47 CD52 CD55 CD58 CD59 CD6 CD70 CD99 CFAP276 CFH CKLF CLCF1 COL11A1 COL14A1 COL16A1 COL18A1 COL1A1 COL1A2 COL3A1 COL4A1 COL4A2 COL4A4 COL5A1 COL5A2 COL5A3 COL6A1 COL6A2 COL6A3 COL7A1 COL8A1 COL9A3 COMP CSF1 CTHRC1 CX3CL1 CXCL1 CXCL10 CXCL11 CXCL12 CXCL13 CXCL16 CXCL2 CXCL3 CXCL6 CXCL8 CXCL9 DCN DKK2 DLK1 DLL1 DUSP18 EBI3 ECM1 EDA EDIL3 EDN3 EFEMP1 EFEMP2 EFNA1 EFNA4 EFNA5 EFNB1 EFNB2 F10 F12 F13A1 F8 FABP5 FADD FARP2 FAT4 FBLN1 FBLN2 FBN1 FGF1 FGF10 FGF13 FGF14 FGF18 FGF2 FGF7 FLT3LG FN1 FST FYN GAS6 GDF10 GDF11 GDF6 GNAI2 GNAS GPC3 GPC6 GPI GREM1 GSTP1 HAS2 HBEGF HEBP1 HGF HLA-A HLA-B HLA-C HLA-E HLA-F HMGB1 HP HRAS HSP90AA1 HSP90B1 HSPA1A HSPA8 HSPG2 ICAM1 ICAM2 ICAM3 ICAM4 ICOSLG IGF1 IGF2 IGFBP4 IGFL2 IL11 IL12A IL16 IL34 IL6 IL7 INHBA INHBB IRAK4 ITGB2 ITGB3BP JAG1 JAM3 KITLG KLK3 KLRB1 LAMA1 LAMA2 LAMA3 LAMA4 LAMA5 LAMB1 LAMB2 LAMB3 LAMC1 LAMC2 LAMC3 LCN1 LGALS1 LGALS3BP LGALS8 LGALS9 LIF LIN7C LPL LRPAP1 LTB LTBP1 LTBP3 LTF LUM LY6G5C LYPD3 LYZ MAPK1 MDK MELTF MFAP2 MFAP5 MFGE8 MICA MMP1 MMP12 MMP13 MMP2 MMP7 MMP9 MST1 MTMR4 NAMPT NDP NGF NID1 NLGN1 NLGN2 NLGN3 NPNT NTNG2 NUCB2 NXPH3 OXT P4HB PAPLN PCSK9 PDAP1 PDCD1LG2 PDGFA PDGFB PDGFC PDGFD PENK PGF PIGF PKM PLAT PLAU PLTP PODXL PODXL2 POMC PON2 PROC PROS1 PRSS23 PSAP PSEN1 PTDSS1 PTGS2 PTHLH PTMA PTN PVR QDPR RARRES2 RELN RGMA RGMB RIMS2 RPS19 RPS27A RSPO1 RSPO3 RTN4 S100A8 S100A9 SCT SELPLG SEMA3A SEMA3B SEMA3C SEMA3D SEMA3E SEMA4A SEMA4B SEMA4C SEMA4D SEMA4F SEMA5A SEMA6A SEMA6D SEMA7A SERPINA1 SERPINE1 SERPINE2 SERPING1 SFRP1 SLIT2 SLPI SORBS1 SPINT1 SPON2 SPTAN1 TAC1 TCN2 TCTN1 TFPI TGFB1 TGFB2 TGFB3 TGM2 TGS1 THBS1 THBS2 TIMP1 TIMP2 TIMP3 TLN1 TNC TNF TNFSF10 TNFSF11 TNFSF12 TNFSF13 TNFSF13B TNFSF18 TNFSF4 TNFSF9 TP53 TSLP TYROBP UBA52 UBB UBC ULBP2 VASP VCAM1 VCAN VCL VEGFA VEGFB VEGFC VIM WNT2 WNT5A YARS1
Column: Table_2.XLSX-myCAF-Myeloid-Unnamed_6
Caption: full ranking lists of TNBC analysis using LR hunting and SingleCellSignalR were listed in **Supplementary Tables 2**  Click here for additional data file

Genes (358): ABCA1 ACKR1 ACKR2 ACKR4 ACVR1 ACVR1B ACVR1C ACVR2A ACVR2B ACVRL1 ADAM17 ADCY7 ADCY9 ADGRE2 ADGRE5 ADGRG1 ADORA1 ADRA2A ADRA2B ADRB2 ADRB3 AGR2 AGTR1 ALCAM ALK ALOX5 AMFR APLP2 AQP1 ASGR1 ASGR2 ATRN AXL BAMBI BCAM BEX3 BMPR1A BMPR2 C3AR1 C5AR1 C5AR2 CACHD1 CALCRL CANX CATSPER1 CAV1 CCR1 CCR10 CCR2 CCR3 CCR4 CCR5 CCR7 CCR8 CCRL2 CD109 CD151 CD19 CD1A CD1B CD2 CD200R1 CD226 CD247 CD27 CD28 CD36 CD3D CD3G CD4 CD40 CD44 CD46 CD47 CD63 CD69 CD72 CD74 CD79A CD81 CD82 CD9 CD93 CD96 CELSR1 CHRM3 CLEC2D CMKLR1 CNTN1 COL17A1 CR1 CRHR1 CSF1R CX3CR1 CXCR1 CXCR2 CXCR3 CXCR4 CXCR5 CXCR6 DCBLD2 DCHS1 DDR1 DPP4 DRD4 DYSF EDA2R EDNRA EDNRB EFNA3 EGFR ENG ENPEP EPHA1 EPHA2 EPHA4 EPHB1 EPHB2 EPHB3 EPHB6 EPOR ERAP1 ERBB2 ERBB3 ERBB4 ESAM EZR F11R F2R F3 FAS FGFR1 FGFR2 FGFRL1 FLT1 FLT3 FLT4 FPR1 FPR2 FPR3 FZD1 FZD2 FZD3 FZD4 FZD5 FZD7 FZD9 GJB2 GPC1 GPC2 GPC4 GPR162 GPR84 GRIN2D HAVCR2 HFE HLA-F HMMR HTR2A ICOS IFITM1 IGF1R IGF2R IGFLR1 IL11RA IL12RB1 IL17RC IL27RA IL2RA IL2RG IL6R IL6ST IL7R INSR ITGA1 ITGA2 ITGA2B ITGA3 ITGA4 ITGA5 ITGA6 ITGA9 ITGAD ITGAL ITGAM ITGAV ITGAX ITGB1 ITGB2 ITGB3 ITGB4 ITGB5 ITGB6 ITGB7 ITGB8 JMJD6 KCNA3 KCNJ10 KCNJ15 KCNN4 KCNQ1 KCNQ3 KCNQ5 KDR KIDINS220 KIR3DL2 KIT KLRC1 KLRD1 KLRK1 LDLR LEPR LGR4 LGR6 LIFR LILRA4 LILRB1 LILRB2 LMBR1L LRP1 LRP2 LRP5 LRP6 LRP8 LRRC4 LTBR LY96 MAGED1 MC1R MCAM MERTK MET MGRN1 MRC2 MSN MST1R MYLK NCSTN NECTIN2 NEO1 NGFR NOTCH1 NOTCH2 NOTCH3 NOTCH4 NRP1 NRP2 NRXN2 NT5E NTRK2 OGFR OXTR P2RY12 PDCD2 PDE1B PDGFRA PDGFRB PECAM1 PGAP6 PILRA PLAUR PLD2 PLPP6 PLSCR4 PLXNA1 PLXNA2 PLXNA3 PLXNA4 PLXNB1 PLXNB2 PLXNC1 PLXND1 PRLR PROCR PTGDR PTGIR PTPRA PTPRC PTPRF PTPRS RAMP1 RAMP2 RAMP3 RIPK1 ROBO1 ROR1 RPSA RTN4R RXRA RYK S1PR1 S1PR3 S1PR4 SCARB1 SCARF1 SDC1 SDC2 SDC3 SDC4 SELE SELL SELP SIGLEC10 SIRPA SIRPG SLC45A3 SMAD3 SORL1 SORT1 SPN ST14 TACR2 TFRC TGFBR1 TGFBR2 TGFBR3 THBD THY1 TIE1 TIGIT TLR1 TLR2 TLR4 TLR6 TLR7 TMEM222 TMEM67 TNFRSF10A TNFRSF10B TNFRSF10C TNFRSF10D TNFRSF11A TNFRSF11B TNFRSF12A TNFRSF13B TNFRSF13C TNFRSF14 TNFRSF18 TNFRSF1A TNFRSF1B TNFRSF21 TNFRSF25 TNFRSF4 TNFRSF8 TNFRSF9 TRADD TRAF2 TREM1 TREM2 TSHR TSPAN1 TYRO3 TYROBP UNC5B VANGL1 VIPR1 VIPR2 XCR1
Column: Table_2.XLSX-myCAF-Myeloid-Unnamed_7
Caption: full ranking lists of TNBC analysis using LR hunting and SingleCellSignalR were listed in **Supplementary Tables 2**  Click here for additional data file

Genes (295): A2M ACTR2 ADAM10 ADAM12 ADAM15 ADAM17 ADAM28 ADAM9 ADM AFDN AGRN ANGPT1 ANOS1 ANXA1 APOD APOE APP ARF1 ARPC5 ASIP AZGP1 B2M BGN BMP2 BMP4 BMP7 BMP8A BMP8B BST1 BST2 C1QA C3 C4A CALM1 CALM2 CALM3 CALR CCL11 CCL19 CCL2 CCL3 CCL5 CCN1 CCN2 CD1D CD200 CD274 CD36 CD47 CD55 CD58 CD59 CD70 CD99 CFH CLCF1 COL11A1 COL14A1 COL16A1 COL18A1 COL1A1 COL1A2 COL3A1 COL4A1 COL4A2 COL4A4 COL5A1 COL5A2 COL5A3 COL6A1 COL6A2 COL6A3 COL7A1 COL9A3 COMP CSF1 CTF1 CTHRC1 CX3CL1 CXCL10 CXCL11 CXCL12 CXCL2 CXCL9 DCN DSC2 DUSP18 EDIL3 EDN1 EFEMP1 EFEMP2 EFNA1 EFNA3 EFNA4 EFNB1 EFNB2 F10 F12 F13A1 FABP5 FADD FARP2 FAT4 FBLN1 FBLN2 FBN1 FGF1 FGF11 FGF14 FGF18 FGF2 FGF7 FLT3LG FN1 FST FYN GAS6 GDF11 GNAI2 GNAS GPC3 GPC6 GPI GSTP1 HAS2 HBEGF HEBP1 HGF HLA-A HLA-B HLA-C HLA-E HLA-F HLA-G HMGB1 HRAS HSP90AA1 HSP90B1 HSPA1A HSPA8 HSPG2 IBSP ICAM1 ICAM2 ICAM3 IGF1 IGF2 IGFL2 IL11 IL15 IL16 IL33 IL34 IL5 IL7 INHBA INHBB IRAK4 ITGB2 ITGB3BP JAG1 JAM3 KITLG LAMA1 LAMA2 LAMA3 LAMA4 LAMA5 LAMB1 LAMB2 LAMB3 LAMC1 LGALS1 LGALS3BP LGALS9 LIN7C LIPC LPL LRPAP1 LTB LTBP1 LTBP3 LTF LUM MDK MELTF MFAP2 MFAP5 MFGE8 MMP1 MMP13 MMP2 MMP7 MMP9 MTMR4 NAMPT NID1 NPW NRG1 NTN1 NUCB2 P4HB PCSK9 PDCD1LG2 PDGFC PF4 PI3 PIGF PIP PKM PLAT PLAU PLTP PODXL2 POMC PROS1 PRSS23 PSAP PSEN1 PTDSS1 PTHLH PTN PVR QDPR RARRES2 RGMA RGMB RPS19 RPS27A RSPO1 RSPO3 RTN4 S100A1 S100A8 S100A9 SCT SELPLG SEMA3A SEMA3B SEMA3C SEMA3D SEMA4C SEMA4F SEMA4G SEMA5A SEMA6D SEMA7A SERPINE1 SERPINE2 SERPING1 SFRP1 SHANK1 SLIT2 SLPI SORBS1 SPINT1 SPON2 SPTAN1 ST6GAL1 TCTN1 TFPI TGFB1 TGFB2 TGFB3 TGM2 TGS1 THBS1 THBS2 TIMP1 TIMP2 TIMP3 TLN1 TNC TNFSF10 TNFSF12 TNFSF13B TNFSF14 TNFSF4 TP53 TYROBP UBA52 UBB UBC VASP VCAM1 VCAN VCL VEGFA VEGFB VEGFC VIM WNT2 WNT5A WNT7B ZG16B
Column: Table_2.XLSX-myCAF-Myeloid-Unnamed_12
Caption: full ranking lists of TNBC analysis using LR hunting and SingleCellSignalR were listed in **Supplementary Tables 2**  Click here for additional data file

Genes (278): ABCA1 ACKR2 ACVR1 ACVR1B ACVR2A ACVR2B ACVRL1 ADAM17 ADCY7 ADCY9 ADGRE2 ADGRE5 ADGRL1 ADORA1 ADRA2A ADRA2B ADRB2 ALK AMFR APLP2 ASGR1 ATRN AXL BAMBI BMPR1A BMPR2 C3AR1 C5AR1 C5AR2 CALCRL CANX CATSPER1 CAV1 CCR1 CCR10 CCR2 CCR5 CCR7 CCRL2 CD109 CD151 CD19 CD1A CD1B CD2 CD200R1 CD22 CD226 CD247 CD27 CD36 CD3D CD3G CD4 CD40 CD44 CD46 CD47 CD63 CD69 CD74 CD79A CD80 CD81 CD82 CD9 CD93 CELSR1 CMKLR1 CR1 CSF1R CSF2RB CX3CR1 CXCR2 CXCR3 CXCR4 DCHS1 DDR1 DDR2 DSG2 DYSF EDNRB EFNA3 EGFR ENG EPHA2 EPHA4 EPHB1 EPHB2 EPHB3 EPHB4 EPHB6 EPOR ERAP1 ERBB2 EZR F11R F2R F3 FAS FGFR1 FGFR4 FGFRL1 FLT1 FLT3 FPR1 FPR2 FPR3 FZD1 FZD2 FZD5 FZD6 FZD7 FZD9 GJB2 GP1BA GPC1 GPC4 GPR84 GRIN2D HAVCR2 HFE HLA-F HMMR IFITM1 IGF1R IGF2R IGFLR1 IL15RA IL17RC IL2RA IL2RB IL2RG IL33R IL6ST IL7R INSR ITGA1 ITGA2B ITGA4 ITGA5 ITGA6 ITGA7 ITGA9 ITGAD ITGAL ITGAM ITGAV ITGAX ITGB1 ITGB2 ITGB3 ITGB4 ITGB5 ITGB6 ITGB7 ITGB8 JMJD6 KCNJ10 KCNN4 KCNQ1 KCNQ3 KIT KLRC1 KLRD1 LDLR LEPR LGR4 LILRA4 LILRB1 LILRB2 LRP1 LRP5 LRP8 LTBR LY96 MERTK MET MGRN1 MRC2 MSN MTTP MYLK NCSTN NECTIN2 NOTCH1 NOTCH2 NOTCH3 NOTCH4 NPTN NRP1 NRP2 NTRK1 P2RY12 PDCD2 PDE1B PECAM1 PILRA PLAUR PLD2 PLPP6 PLSCR4 PLXNA1 PLXNA2 PLXNA3 PLXNB2 PLXNB3 PLXNC1 PLXND1 PRLR PROCR PTGIR PTH2R PTPRA PTPRC PTPRF PTPRS RAMP3 RET RIPK1 ROBO1 ROR2 RPSA RTN4R RXRA RYK S1PR1 S1PR3 S1PR4 SCARB1 SCARF1 SDC1 SDC2 SDC3 SDC4 SELL SIRPA SIRPG SMAD3 SORL1 SORT1 SPN SSTR2 ST14 TFRC TGFBR1 TGFBR2 TGFBR3 THBD THY1 TIGIT TLR1 TLR2 TLR4 TLR5 TLR6 TLR7 TMEM222 TMEM67 TNFRSF10A TNFRSF10B TNFRSF10C TNFRSF10D TNFRSF12A TNFRSF13B TNFRSF14 TNFRSF17 TNFRSF1A TNFRSF21 TNFRSF4 TRAF2 TREM1 TREM2 TSPAN1 TYROBP UNC5B VANGL1 XCR1
Column: Table_2.XLSX-myCAF-Myeloid-Unnamed_13
Caption: full ranking lists of TNBC analysis using LR hunting and SingleCellSignalR were listed in **Supplementary Tables 2**  Click here for additional data file

Genes (253): A2M ACTR2 ADA ADAM10 ADAM12 ADAM15 ADAM17 ADAM23 ADAM9 ADM AFDN AGRN AMH ANGPT1 ANGPT2 ANOS1 ANXA1 APOD APOE APP ARF1 ARPC5 ASIP B2M BDNF BGN BMP4 BMP8A BST2 C1QA C3 C4A CALM1 CALM2 CALM3 CALR CCL2 CCL28 CCL5 CCN1 CCN2 CD14 CD200 CD47 CD55 CD58 CD59 CD99 CFH CLCF1 COL11A1 COL14A1 COL16A1 COL18A1 COL1A1 COL1A2 COL3A1 COL4A1 COL4A2 COL4A5 COL5A1 COL5A2 COL5A3 COL6A1 COL6A2 COL6A3 COL8A1 COMP CSF1 CTHRC1 CX3CL1 CXCL11 CXCL12 CXCL16 CXCL2 CXCL3 CXCL8 DCN DLL1 DLL3 DUSP18 EDIL3 EFEMP1 EFEMP2 EFNA4 EFNB1 EFNB2 EREG F8 FABP5 FADD FARP2 FAT4 FBLN1 FBN1 FGF10 FGF14 FGF5 FGF7 FLT3LG FN1 FYN GAL GAS6 GDF11 GNAI2 GNAS GNB3 GPC6 GPI GSTP1 HAS2 HEBP1 HGF HLA-A HLA-B HLA-C HLA-E HLA-F HMGB1 HRAS HSP90AA1 HSP90B1 HSPA1A HSPA8 HSPG2 ICAM1 ICAM2 ICAM3 IGF1 IGFBP4 IL15 IL16 IL17B IL18 IL7 INHBA IRAK4 ITGB3BP JAG1 JAM3 KITLG LAMA1 LAMA2 LAMA4 LAMB1 LAMB2 LAMC1 LGALS1 LGALS3BP LGALS8 LGALS9 LIN7C LPL LRPAP1 LTBP1 LTBP3 LUM MAPK1 MDK MELTF MFAP2 MFAP5 MFGE8 MMP1 MMP13 MMP2 MMP9 MTMR4 NAMPT NID1 NRG1 NUCB2 OLFM2 OMG P4HB PDAP1 PDGFA PDGFC PDGFD PGF PIGF PKM PLAT PLAU PLTP PODXL2 POMC PROS1 PRSS23 PSAP PSEN1 PTDSS1 PTGS2 PTMA PTN PVR QDPR RARRES2 RGMA RGMB RPS19 RPS27A RSPO3 RTN4 SEMA3A SEMA3B SEMA3C SEMA4A SEMA4B SEMA4C SEMA4F SEMA5A SEMA6D SEMA7A SERPINE1 SERPINE2 SERPING1 SFRP1 SHANK1 SLIT2 SLIT3 SORBS1 SPON2 SPTAN1 ST6GAL1 TCTN1 TFPI TGFB1 TGFB3 TGM2 TGS1 THBS1 THBS2 TIMP1 TIMP2 TIMP3 TLN1 TNC TNFSF10 UBA52 UBB UBC VASP VCAM1 VCAN VCL VEGFB VEGFC VIM WNT2 YARS1 ZP3
Column: Table_2.XLSX-myCAF-Myeloid-Unnamed_18
Caption: full ranking lists of TNBC analysis using LR hunting and SingleCellSignalR were listed in **Supplementary Tables 2**  Click here for additional data file

Genes (321): ABCA1 ACKR1 ACKR2 ACKR3 ACKR4 ACVR1 ACVR1B ACVR2A ACVR2B ACVRL1 ADAM17 ADCY1 ADCY7 ADCY9 ADGRE2 ADGRE5 ADGRL1 ADRA2B ADRB2 ADRB3 AGTR1 ALK ALOX5 AMFR APLP2 AQP1 AQP6 ASGR1 ASGR2 ATRN AXL BAMBI BEX3 BMPR1A BMPR2 C3AR1 C5AR1 C5AR2 CALCR CALCRL CANX CATSPER1 CAV1 CCR1 CCR10 CCR2 CCR3 CCR5 CCRL2 CD109 CD151 CD19 CD1A CD1B CD2 CD200R1 CD22 CD226 CD247 CD36 CD3D CD3G CD4 CD44 CD46 CD47 CD48 CD63 CD69 CD74 CD79A CD81 CD93 CD96 CELSR1 CHRM3 CMKLR1 CMKLR2 CNTNAP1 CR1 CRHR1 CRLF1 CSF1R CSPG4 CX3CR1 CXCR1 CXCR2 CXCR3 CXCR4 CXCR6 DCBLD2 DCHS1 DDR1 DDR2 DPP4 DYSF EDNRA EDNRB EGFR ENG EPHA2 EPHB1 EPHB2 EPHB3 EPHB4 EPHB6 EPOR ERAP1 ERBB2 EZR F11R F2R F3 FAS FGFR1 FGFR2 FLT1 FLT3 FPR1 FPR2 FPR3 FZD1 FZD2 FZD3 FZD5 FZD6 FZD7 FZD8 FZD9 GALR2 GJB2 GP6 GPC1 GPC2 GPC4 GPIHBP1 GPR162 GPR75 GPR84 GRIN2C GRIN2D HAVCR2 HFE HLA-F HMMR IFITM1 IGF1R IGF2R IL15RA IL17RB IL17RC IL18BP IL18R1 IL2RA IL2RB IL2RG IL6ST IL7R INSR ITGA1 ITGA11 ITGA2 ITGA2B ITGA3 ITGA4 ITGA5 ITGA6 ITGA7 ITGA9 ITGAD ITGAL ITGAM ITGAV ITGAX ITGB1 ITGB2 ITGB3 ITGB4 ITGB5 ITGB6 ITGB7 ITGB8 JMJD6 KCND1 KCNJ10 KCNJ15 KCNN4 KCNQ1 KCNQ3 KCNQ5 KDR KIR3DL2 KLRC1 KLRC2 KLRD1 LDLR LEPR LGR4 LILRA4 LILRB1 LILRB2 LRP1 LRP5 LRP6 LRP8 LY96 LYVE1 MAG MC1R MERTK MET MGRN1 MIP MRC2 MSN MTTP MYLK NCSTN NECTIN2 NEO1 NGFR NOTCH1 NOTCH2 NOTCH3 NOTCH4 NRP1 NRP2 NRXN2 NT5E NTRK1 P2RY12 PDE1A PDE1B PDE1C PDGFRA PDGFRB PECAM1 PILRA PLAUR PLD2 PLPP6 PLSCR4 PLXNA1 PLXNA2 PLXNA3 PLXNB1 PLXNB2 PLXNC1 PLXND1 PTGDR PTGIR PTPRA PTPRB PTPRC PTPRF PTPRS RAMP2 RAMP3 RHBDL2 RIPK1 ROBO1 ROBO2 ROBO4 RPSA RTN4R RTN4RL1 RXRA S1PR1 S1PR3 S1PR4 SCARB1 SCARF1 SCTR SDC1 SDC2 SDC3 SDC4 SELL SELP SIRPG SLC16A4 SLC45A3 SMAD3 SORL1 SORT1 SPN SSTR2 ST14 TBXA2R TFRC TGFBR1 TGFBR2 TGFBR3 THBD THY1 TIE1 TIGIT TLR1 TLR2 TLR4 TLR6 TLR7 TMEM222 TMEM67 TNFRSF10A TNFRSF10B TNFRSF10C TNFRSF10D TNFRSF19 TNFRSF1B TNFRSF21 TRAF2 TREM2 TRPC5 TYRO3 TYROBP UNC5B VANGL1 VIPR1 VLDLR XCR1
Column: Table_2.XLSX-myCAF-Myeloid-Unnamed_19
Caption: full ranking lists of TNBC analysis using LR hunting and SingleCellSignalR were listed in **Supplementary Tables 2**  Click here for additional data file

Genes (298): A2M ACTR2 ADA ADAM10 ADAM12 ADAM15 ADAM17 ADAM28 ADAM9 ADM ADM2 AFDN AGRN ANGPT1 ANXA1 APOC1 APOD APOE APP AREG ARF1 ARPC5 B2M BDNF BGN BMP2 BST1 BST2 C3 C6orf15 CALM1 CALM2 CALM3 CALR CCL11 CCL13 CCL2 CCL20 CCL26 CCL28 CCL3 CCL5 CCL7 CCN1 CCN2 CD14 CD274 CD34 CD48 CD52 CD55 CD58 CD59 CD86 CD99 CFH CKLF CLCF1 CLEC2B COL11A1 COL14A1 COL16A1 COL18A1 COL1A1 COL1A2 COL2A1 COL3A1 COL4A1 COL4A2 COL4A4 COL4A5 COL5A1 COL5A2 COL5A3 COL6A1 COL6A2 COL6A3 COL7A1 COL8A1 COL9A2 COMP CP CSF1 CTHRC1 CX3CL1 CXCL1 CXCL10 CXCL11 CXCL12 CXCL13 CXCL16 CXCL2 CXCL6 CXCL9 DCN DKK2 DLL1 DSC2 DUSP18 EDIL3 EFEMP1 EFEMP2 EFNA3 EFNA4 EFNB1 EFNB2 EFNB3 F10 F12 F13A1 F8 FABP5 FADD FARP2 FBLN1 FBLN2 FBN1 FGF1 FGF10 FGF5 FGF7 FN1 FST FYN GAL GAS6 GDF11 GNAI2 GNAS GNB3 GPC6 GPI GSTP1 GZMB HAS2 HBEGF HEBP1 HGF HLA-A HLA-B HLA-C HLA-E HLA-F HMGB1 HRAS HSP90AA1 HSP90B1 HSPA1A HSPA8 HSPG2 ICAM1 ICAM3 IGF1 IGF2 IGFBP4 IL11 IL15 IL18 IL34 IL6 IL7 INHBA IRAK4 ITGB2 ITGB3BP JAG1 JAG2 JAM3 KITLG LAMA1 LAMA2 LAMA4 LAMB1 LAMB2 LAMB3 LAMC1 LAMC3 LGALS1 LGALS3BP LGALS8 LGALS9 LIF LIN7C LRPAP1 LTBP1 LTBP3 LUM LYZ MDK MFAP2 MFAP5 MFGE8 MMP1 MMP13 MMP2 MMP7 MMP9 MTMR4 NAMPT NGF NID1 NTN1 NUCB2 NXPH3 P4HB PAPLN PDAP1 PDCD1LG2 PDGFC PDGFD PENK PGF PI3 PIGF PKM PLAT PLAU PLTP POMC PROS1 PRSS23 PSAP PSEN1 PTDSS1 PTHLH PTN PVR QDPR RARRES2 RELN RGMA RGMB RIMS2 RPS19 RPS27A RSPO3 RTN4 S100A1 S100A8 S100A9 SAA1 SEMA3A SEMA3B SEMA3C SEMA3D SEMA4B SEMA4C SEMA5A SEMA6A SEMA7A SERPINE1 SERPINE2 SERPING1 SFRP1 SLIT2 SLPI SORBS1 SPINK1 SPON2 SPP1 SPTAN1 TAC1 TCN2 TCTN1 TFPI TGFB1 TGFB2 TGFB3 TGM2 TGS1 THBS1 THBS2 TIMP1 TIMP2 TIMP3 TLN1 TNC TNFSF10 TNFSF11 TNFSF12 TNFSF13B TP53 TYROBP UBA52 UBB UBC VASP VCAM1 VCAN VCL VEGFA VEGFB VEGFC VIM WNT2 WNT5A WNT7B ZG16B
Column: Table_2.XLSX-myCAF-Myeloid-Unnamed_24
Caption: full ranking lists of TNBC analysis using LR hunting and SingleCellSignalR were listed in **Supplementary Tables 2**  Click here for additional data file

Genes (308): ABCA1 ACKR1 ACKR3 ACKR4 ACVR1 ACVR1B ACVR2A ACVR2B ACVRL1 ADAM17 ADCY7 ADCY9 ADGRE2 ADGRE5 ADGRG1 ADORA1 ADORA2B ADRA2A ADRA2B ADRB2 AMFR APLP2 AQP1 ASGR1 ASGR2 AXL BAMBI BEX3 BMPR1A BMPR1B BMPR2 C3AR1 C5AR1 C5AR2 CALCRL CANX CATSPER1 CAV1 CCR1 CCR10 CCR2 CCR4 CCR5 CCR6 CCRL2 CD109 CD151 CD19 CD1A CD1B CD2 CD226 CD244 CD36 CD3D CD3G CD4 CD44 CD46 CD47 CD48 CD63 CD69 CD74 CD79A CD80 CD81 CD82 CD9 CD93 CELSR1 CHRM3 CMKLR1 CNR1 CR1 CSF1R CTLA4 CX3CR1 CXCR2 CXCR3 CXCR4 CXCR5 DCBLD2 DDR1 DDR2 DPP4 DSG2 DYSF EDNRA EDNRB EFNA3 EGFR ENG EPHA2 EPHB1 EPHB2 EPHB3 EPHB4 EPHB6 EPOR ERAP1 ERBB2 ERBB3 EZR F11R F2R F3 FAS FGFR1 FGFRL1 FLT1 FPR1 FPR2 FPR3 FZD1 FZD2 FZD3 FZD5 FZD6 GALR2 GJB2 GLP2R GP1BA GP6 GPC1 GPC2 GPC4 GPR162 GPR37 GPR84 GRIN2D HAVCR2 HFE HLA-F HMMR IFITM1 IGF1R IGF2R IL11RA IL15RA IL17RC IL18BP IL18R1 IL18RAP IL2RA IL2RG IL36R IL6R IL6ST IL7R INSR ITGA1 ITGA11 ITGA2 ITGA3 ITGA4 ITGA5 ITGA6 ITGA7 ITGA9 ITGAD ITGAL ITGAM ITGAV ITGAX ITGB1 ITGB2 ITGB3 ITGB4 ITGB5 ITGB6 ITGB7 ITGB8 JMJD6 KCNN4 KCNQ1 KCNQ3 KIDINS220 KLRC1 KLRD1 KLRF1 LDLR LEPR LGR4 LILRA4 LILRB1 LILRB2 LPAR3 LRP1 LRP5 LRP6 LRP8 LY96 LYVE1 MAGED1 MC1R MCAM MERTK MET MIP MRC2 MSN MYLK NCSTN NECTIN2 NEO1 NOTCH1 NOTCH2 NOTCH3 NOTCH4 NRP1 NRP2 NRXN2 NT5E NTRK2 OGFR OPRD1 PDCD1 PDCD2 PDE1B PDGFRA PDGFRB PECAM1 PGRMC1 PILRA PLAUR PLD2 PLPP6 PLSCR4 PLXNA1 PLXNA2 PLXNA3 PLXNB2 PLXNC1 PLXND1 PRLR PTGIR PTPRA PTPRC PTPRF PTPRU PTPRZ1 RAMP1 RAMP2 RAMP3 RIPK1 ROBO1 ROR1 ROR2 RPSA RTN4R RTN4RL1 RXRA RYK S1PR1 S1PR3 S1PR4 SCARB1 SCARF1 SDC1 SDC2 SDC3 SDC4 SELL SIGLEC10 SIRPA SLC16A4 SLC40A1 SLC45A3 SMAD3 SORL1 SORT1 SPN ST14 TACR2 TFRC TGFBR1 TGFBR2 TGFBR3 THBD THY1 TLR1 TLR2 TLR4 TLR5 TLR6 TLR7 TMEM222 TMEM67 TMPRSS6 TNFRSF10A TNFRSF10B TNFRSF10C TNFRSF10D TNFRSF11A TNFRSF11B TNFRSF12A TNFRSF13B TNFRSF13C TNFRSF21 TNFRSF25 TNFRSF8 TRAF2 TREM1 UNC5B VANGL1 VLDLR XCR1
Column: Table_2.XLSX-myCAF-Myeloid-Unnamed_25
Caption: full ranking lists of TNBC analysis using LR hunting and SingleCellSignalR were listed in **Supplementary Tables 2**  Click here for additional data file

Genes (164): A2M ADAM10 ADAM12 ADAM15 ADAM17 ADAM9 ADM2 AFDN AGRN AMH ANOS1 ANXA1 APOE APP AREG ARF1 BDNF BMP4 BST1 BTC C1QB C4B CALM1 CALM2 CALM3 CALR CCN1 CD14 CD55 CD58 CD59 CDH1 CEACAM6 CHAD COL16A1 COL18A1 COL1A1 COL1A2 COL3A1 COL4A1 COL4A5 COL4A6 COL6A1 COL6A2 COL6A3 COL7A1 COL9A2 CXCL12 DCN DSC2 DUSP18 EDN1 EFEMP2 EFNA1 EFNA3 EFNB2 EFNB3 EREG F8 FBLN1 FBN1 FGF10 FGF11 FGF12 FGF13 FGF14 FGF20 FGF7 FN1 GAS6 GDF11 GNAI2 GNAS GPI HBEGF HLA-A HLA-B HLA-C HPX HRAS HSP90AA1 HSP90B1 HSPG2 ICAM1 ICAM4 IGF1 IGFBP4 IL1RN INHBA INHBB JAG1 KITLG LAMA3 LAMA5 LAMB1 LAMB2 LAMB3 LAMC1 LAMC2 LGALS1 LGALS3BP LGALS8 LIPH LRPAP1 LTB LUM LYPD3 MAPK1 MDK MFGE8 MTMR4 NAMPT NDP NPNT NTF4 NTN1 PAPLN PDAP1 PDGFA PDGFB PDGFC PGF PIP PKM PLA2G10 PLAT PLAU PSAP PSEN1 PTN RGMA RGMB RPS27A SEMA3C SEMA3E SEMA3F SEMA4A SEMA4D SERPINA1 SERPING1 SFTPD SORBS1 TFPI TGFA TGFB1 TGFB3 TGM2 THBS1 THBS2 TIMP1 TIMP2 TNC TNFSF10 UBA52 UBB UBC VCAN VEGFA VEGFC VIM WNT5A WNT7B ZG16B ZP3
Column: Table_2.XLSX-Luminal-Myoepithelial-Epithelial_luminal_mature_ligand_myoepithelial_receptor
Caption: full ranking lists of TNBC analysis using LR hunting and SingleCellSignalR were listed in **Supplementary Tables 2**  Click here for additional data file

Genes (94): ACVR1 ACVR2A ADGRE5 ADORA1 AGR2 AMFR APLP2 AXL BCAM BEX3 BMPR1B BMPR2 CANX CAV1 CD151 CD2 CD44 CD46 CD47 CD63 CD74 CD82 CD9 CEACAM1 COL13A1 COL17A1 CXCR4 DDR1 DDR2 DSG2 EDNRA EGFR ENG EPHB1 EPHB3 EPHB4 EPHB6 EPOR ERBB2 F2R F3 FAS FGFR1 FGFR2 FZD4 IGF1R IGF2R IL36R INSR ITGA2 ITGA2B ITGA3 ITGA6 ITGA7 ITGB1 ITGB4 KCNN4 KIT LPAR1 LRP1 LRP5 LRP6 MERTK MET MYLK NEO1 NOTCH2 NOTCH3 NPTN NRP1 NRXN2 NT5E NTRK2 PDE1C PDGFRB PLA2R1 PLD2 PLSCR4 PLXND1 PTPRF PTPRS RAMP1 ROR1 RPSA RYK SDC2 SDC3 SIRPA SMAD3 TGFBR3 TLR5 TNFRSF10A TNFRSF1A VANGL1
Column: Table_2.XLSX-Luminal-Myoepithelial-Unnamed_1
Caption: full ranking lists of TNBC analysis using LR hunting and SingleCellSignalR were listed in **Supplementary Tables 2**  Click here for additional data file

Genes (351): A2M ACE ACTR2 ADAM10 ADAM12 ADAM15 ADAM17 ADAM28 ADAM9 ADM ADM2 AFDN AGRN AGT AMH ANGPTL3 ANOS1 ANXA1 APOA1 APOC1 APOE APP AREG ARF1 ARPC5 AZGP1 B2M BGN BMP2 BMP4 BMP8B BSG BST1 BTC C1QA C1QB C3 C4B C4BPA C5 C6orf15 CALM1 CALM2 CALM3 CALR CAMP CCL2 CCL20 CCL28 CCL4 CCL5 CCN1 CCN2 CD14 CD24 CD40LG CD48 CD55 CD58 CD59 CD6 CD99 CDH1 CEACAM6 CGN CHAD CLCF1 CLEC3A COL14A1 COL16A1 COL18A1 COL1A1 COL1A2 COL3A1 COL4A1 COL4A2 COL4A5 COL4A6 COL5A2 COL6A1 COL6A2 COL6A3 COL7A1 COL9A1 COL9A2 COL9A3 CP CTF1 CXCL1 CXCL10 CXCL12 CXCL13 CXCL16 CXCL2 CXCL3 CXCL6 CXCL8 CXCL9 DCN DKK1 DLK1 DLL1 DLL4 DSC2 DSC3 DUSP18 ECM1 EDN1 EDN2 EFEMP1 EFEMP2 EFNA1 EFNA3 EFNA4 EFNB1 EFNB2 EFNB3 EGF EPGN EREG F7 F8 FABP5 FADD FARP2 FASLG FBLN1 FGB FGF1 FGF10 FGF11 FGF12 FGF13 FGF2 FGL1 FIRRM FN1 FST GAS6 GDF11 GDF5 GNAI2 GNAS GPC3 GPI GSTP1 GZMB HBEGF HEBP1 HLA-A HLA-B HLA-C HLA-E HLA-F HMGB1 HPX HRAS HSP90AA1 HSP90B1 HSPA1A HSPA8 HSPG2 ICAM1 ICAM2 ICAM3 ICAM4 ICAM5 IFNG IGF1 IGF2 IGFBP4 IL10 IL15 IL18 IL1RN IL20 IL7 INHBA INHBB IRAK4 ITGB2 ITGB3BP JAG1 KISS1 KITLG LAMA3 LAMA4 LAMA5 LAMB1 LAMB2 LAMB3 LAMC1 LAMC2 LAMC3 LGALS1 LGALS3BP LGALS8 LGALS9 LIF LIN7C LIPC LIPH LPL LRPAP1 LTA LTB LTBP1 LTBP3 LTF LUM LY6G5C LYPD3 MADCAM1 MAPK1 MATN1 MDK MELTF MFAP2 MFGE8 MFNG MMP7 MST1 MTMR4 NAMPT NCAM1 NLGN2 NPB NPNT NPW NRG1 NRG2 NRTN NTF4 NTN1 NUCB2 NXPH3 OSM PAPLN PDAP1 PDGFA PDGFB PDGFC PDGFD PGF PI3 PIGF PIP PKM PLA2G10 PLAT PLAU PLTP PODXL PODXL2 POMC PON2 PROC PRSS23 PSAP PSEN1 PSPN PTDSS1 PTGS2 PTHLH PTMA PTN PVR QDPR RARRES2 REN RGMB RIMS2 RLN2 RPS27A RSPO1 RTN4 S100A1 S100A9 SAA1 SELPLG SEMA3B SEMA3C SEMA3D SEMA3E SEMA3F SEMA3G SEMA4A SEMA4B SEMA4C SEMA4D SEMA4F SEMA4G SEMA6A SERPINA1 SERPINE2 SERPING1 SFRP1 SFTPD SLIT1 SLPI SORBS1 SPINK1 SPINT1 SPON2 SPP1 SPTAN1 SPTBN2 SYK SYTL3 TCN2 TCTN1 TF TFPI TGFA TGFB1 TGFB2 TGFB3 TGM2 TGS1 THBS1 THBS2 TIMP1 TIMP2 TIMP3 TLN1 TNC TNF TNFSF10 TNFSF11 TNFSF12 TNFSF13 TP53 TPH1 TSLP UBA52 UBB UBC VASP VCAN VCL VEGFA VEGFB VEGFC VIM VWF WNT3 WNT4 WNT5A WNT7B ZG16B ZP3
Column: Table_2.XLSX-Luminal-Myoepithelial-Unnamed_6
Caption: full ranking lists of TNBC analysis using LR hunting and SingleCellSignalR were listed in **Supplementary Tables 2**  Click here for additional data file

Genes (312): ABCA1 ACKR1 ACKR3 ACKR4 ACVR1 ACVR1B ACVR2A ACVR2B ADAM17 ADCY1 ADCY9 ADGRE2 ADGRE5 ADGRG1 ADGRL4 ADORA2B ADRA2A ADRA2B ADRB2 AGR2 ALCAM ALK ALOX5 AMFR APLP2 AQP1 ASGR1 ATP6AP2 AXL BAMBI BCAM BDKRB2 BEX3 BMPR1A BMPR1B BMPR2 CACHD1 CACNA1C CANX CAV1 CCR10 CCR8 CCRL2 CD109 CD151 CD2 CD226 CD247 CD36 CD4 CD40 CD44 CD46 CD47 CD48 CD63 CD69 CD74 CD81 CD82 CD9 CD96 CDH2 CEACAM1 CELSR1 CLEC2B CMKLR2 CNR1 CNTFR COL13A1 COL17A1 CRHR1 CRLF1 CSPG4 CXCR2 CXCR4 CXCR6 DCBLD2 DDR1 DDR2 DRD2 DSG2 DYSF EDNRA EDNRB EFNA3 EGFR ENG EPHA1 EPHA2 EPHA4 EPHA7 EPHB1 EPHB2 EPHB3 EPHB4 EPHB6 EPOR ERAP1 ERBB2 ERBB3 F11R F2R F3 FAS FCGR2A FGFR1 FGFR2 FGFR3 FLT1 FZD1 FZD10 FZD2 FZD3 FZD5 FZD6 FZD7 FZD8 GFRA1 GLP1R GPC1 GPC2 GPC4 GPR37 GPR75 GRM7 HAVCR2 HFE HLA-F HMMR HTR2A IFITM1 IFNGR1 IFNGR2 IGF1R IGF2R IL10RB IL15RA IL17RC IL18BP IL1R1 IL1R2 IL20RA IL22RA1 IL2RA IL2RG IL36R IL6ST IL7R INSR ITGA1 ITGA11 ITGA2 ITGA2B ITGA3 ITGA4 ITGA5 ITGA6 ITGA7 ITGA9 ITGAE ITGAV ITGB1 ITGB2 ITGB3 ITGB4 ITGB5 ITGB6 ITGB8 JMJD6 KCNN4 KCNQ1 KCNQ5 KDR KIT KLRG1 KREMEN1 LDLR LGR5 LGR6 LIFR LILRB1 LILRB2 LPAR1 LPAR2 LPAR3 LRP1 LRP11 LRP4 LRP5 LRP6 LTBR MAG MCAM MERTK MET MMP24 MRC2 MST1R MYLK NCSTN NECTIN2 NEO1 NGFR NOTCH1 NOTCH2 NOTCH3 NOTCH4 NPTN NRP1 NRP2 NRXN1 NRXN2 NRXN3 NT5E NTRK2 OCLN OSMR PDE1C PDGFRA PDGFRB PECAM1 PGAP6 PGRMC1 PILRA PLA2R1 PLAUR PLD2 PLPP6 PLSCR4 PLXNA1 PLXNA2 PLXNB1 PLXNB2 PLXND1 PRLR PROCR PTPRA PTPRF PTPRM PTPRS PTPRU PTPRZ1 RAMP1 RAMP2 RET RHBDL2 RIPK1 ROBO1 ROR1 ROR2 RPSA RXRA RYK S1PR1 S1PR3 S1PR5 SCARB1 SCN4A SCN8A SDC1 SDC2 SDC3 SDC4 SELE SELL SELP SIRPA SLC16A4 SLC40A1 SLC45A3 SMAD3 SORL1 SORT1 SPN ST14 TFRC TGFBR1 TGFBR2 TGFBR3 THBD THY1 TIGIT TLR1 TLR2 TLR4 TLR5 TMEM222 TMEM67 TMPRSS6 TNFRSF10A TNFRSF10B TNFRSF10D TNFRSF11A TNFRSF11B TNFRSF12A TNFRSF14 TNFRSF19 TNFRSF1A TNFRSF1B TNFRSF21 TRADD TRAF2 TSPAN1 TYRO3 UNC5B UNC5C VANGL1 VIPR1 VIPR2 VLDLR ZNRF3
Column: Table_2.XLSX-Luminal-Myoepithelial-Unnamed_7
Caption: full ranking lists of TNBC analysis using LR hunting and SingleCellSignalR were listed in **Supplementary Tables 2**  Click here for additional data file

Genes (13): ADAM10 ANXA1 ARF1 B2M HLA-B HSP90AA1 MDK PLAU PTHLH SPINT1 SPTAN1 UBC VEGFB
Column: Table_2.XLSX-Luminal-Myoepithelial-Unnamed_12
Caption: full ranking lists of TNBC analysis using LR hunting and SingleCellSignalR were listed in **Supplementary Tables 2**  Click here for additional data file

Genes (13): ADRB2 CANX CHRM3 DYSF EFNA3 EGFR ITGB1 KLRD1 LDLR PTPRA RET SDC4 ST14
Column: Table_2.XLSX-Luminal-Myoepithelial-Unnamed_13
Caption: full ranking lists of TNBC analysis using LR hunting and SingleCellSignalR were listed in **Supplementary Tables 2**  Click here for additional data file

Genes (151): ACTR2 ADAM12 ADAM15 ADAM17 ADAM9 ADM AFDN AGRN ANOS1 ANXA1 APOE APP AREG ARF1 ARPC5 AZGP1 B2M BMP4 C3 CALM1 CALM2 CALM3 CALR CCN1 CCN2 CD14 CD24 CDH1 CEACAM6 CGN CLCF1 COL16A1 COL18A1 COL1A1 COL3A1 COL4A5 COL4A6 COL5A2 COL6A1 COL6A3 COL7A1 COL8A1 COL9A2 COL9A3 CTF1 CXCL8 DCN DSC2 DUSP18 EDN1 EFEMP2 EFNA1 EFNA4 EFNB2 EREG FADD FARP2 FBLN1 FGF18 FGF21 FGG FN1 GNAI2 GPI GSTP1 HBEGF HLA-A HLA-B HLA-C HLA-E HMGB1 HPX HRAS HSP90AA1 HSP90B1 HSPA8 ICAM1 ICAM4 IGF1 IGFBP4 IL1B IL20 JAG1 LAMA3 LAMA5 LAMB2 LAMB3 LAMC1 LAMC2 LGALS1 LGALS3BP LGALS8 LRPAP1 LTF LUM LYPD3 MAPK1 MDK MFGE8 MMP1 MMP7 NRG2 NTF4 NUCB2 PDGFB PIP PKM PLAT PRSS23 PSAP PSEN1 PTHLH RLN2 RPS27A RTN4 SAA1 SEMA3B SEMA3C SEMA4B SEMA4D SERPINA1 SERPINE2 SERPING1 SPINT1 SPP1 SPTAN1 TCTN1 TF TFPI TGFA TGFB1 TGFB2 TGFB3 TGM2 THBS1 TIMP1 TIMP2 TIMP3 TNC TNFSF10 TNFSF12 UBA52 UBB UBC VCAN VEGFA VEGFB VEGFC VIM VWF WNT5A
Column: Table_2.XLSX-Luminal-Myoepithelial-Unnamed_18
Caption: full ranking lists of TNBC analysis using LR hunting and SingleCellSignalR were listed in **Supplementary Tables 2**  Click here for additional data file

Genes (115): ABCA1 ACKR1 ACVR1 ACVRL1 ADAM17 ADGRG1 ADRB2 AGR2 AMFR APLP2 AQP1 ASGR1 BCAM BEX3 BMPR2 CACNA1C CANX CAV1 CD151 CD44 CD46 CD47 CD63 CD74 CD81 CD9 CD93 CEACAM1 CELSR1 COL17A1 DCBLD2 DDR1 DDR2 DSG2 EDNRA EGFR EPHA2 EPHA4 EPHB1 ERAP1 ERBB2 FAS FGFR1 FGFR2 FZD3 FZD4 FZD7 FZD8 GPC1 HLA-F IFITM1 IGF1R IL20RA IL6ST ITGA2 ITGA3 ITGA5 ITGA6 ITGA9 ITGAV ITGB1 ITGB4 ITGB6 KCNN4 LDLR LIFR LRP1 LRP5 LRP6 MCAM MET MYLK NCSTN NECTIN2 NGFR NOTCH3 NOTCH4 NPTN NRP1 NRP2 NTRK2 PDE1C PECAM1 PLD2 PLXNA1 PLXNA4 PLXNB2 PTPRA PTPRF RAMP2 RAMP3 RIPK1 RPSA RYK SCARB1 SDC1 SDC2 SDC3 SDC4 SELP SIRPA SLC16A4 SMAD3 ST14 TFRC TGFBR2 TMEM222 TMEM67 TNFRSF10A TNFRSF10B TNFRSF11B TNFRSF12A TNFRSF21 TRAF2 TSPAN1
Column: Table_2.XLSX-Luminal-Myoepithelial-Unnamed_19
Caption: full ranking lists of TNBC analysis using LR hunting and SingleCellSignalR were listed in **Supplementary Tables 2**  Click here for additional data file

Paper: PMC8420858 (part 12 of 13)
